Paper: PMC8390472
Source: Rummagene, which extracts columns of genes from supplementary tables. Genes are given as human symbols even where the study used another organism, and not in the table's order.

Column: 41598_2021_96750_MOESM1_ESM.xlsx-ST1-Unnamed_0; 41598_2021_96750_MOESM1_ESM.xlsx-ST3-Unnamed_0; 41598_2021_96750_MOESM1_ESM.xlsx-ST4-Unnamed_0; 41598_2021_96750_MOESM1_ESM.xlsx-ST5-Unnamed_0; 41598_2021_96750_MOESM1_ESM.xlsx-ST6-Unnamed_0; and 34 more
Caption: proteins related to the “wound healing” term from the Gene Ontology (GO) database (GO:0042060) (http://www.geneontology.org)**1**  Supplementary Information
Genes (347): ABAT, ABCC8, ACTA2, ACTG1, ACVRL1, ADAMTS13, ADAMTS18, ADIPOR2, ADRA2A, ADRA2C, ADRB1, ADRB2, ADTRP, AGER, AHNAK2, AJAP1, AJUBA, ALOX12, ALOX15, ALOX5, ANO6, ANXA1, ANXA2, ANXA5, ANXA6, ANXA8, AP3B1, APOE, APOH, AQP1, ARFGEF1, ARHGAP24, ARHGAP35, ARHGEF19, AXL, B4GALT1, BLK, BLOC1S3, BLOC1S4, BLOC1S6, BNC1, C1GALT1C1, C1QTNF1, C3, C9, CADM4, CARMIL2, CASK, CAV1, CAV3, CCL2, CCM2L, CCN1, CCN4, CCR2, CD109, CD151, CD34, CD36, CD40LG, CD44, CD9, CDKN1A, CEACAM1, CELA2A, CELSR1, CFH, CFLAR, CLASP1, CLASP2, CLDN1, CLDN19, CLDN3, CLDN4, CLEC10A, CNN2, COL1A1, COL3A1, COL5A1, COMP, CORO1B, CPB2, CRK, CRP, CX3CL1, CXADR, CXCR4, DCBLD2, DDR1, DMTN, DRD5, DSP, DST, DTNBP1, DUOX1, DUOX2, DUSP10, DYSF, EGFR, ELK3, ENG, ENPP4, ENTPD1, ENTPD2, EPB41L4B, EPHB2, EPPK1, ERBB2, EVL, EVPL, EXT1, F10, F11, F11R, F12, F13A1, F13B, F2, F2R, F2RL1, F2RL2, F2RL3, F3, F5, F7, F8, F9, FBLN1, FCER1G, FER1L5, FERMT1, FERMT2, FERMT3, FGA, FGB, FGF1, FGF10, FGF2, FGF7, FGFR1OP2, FGG, FKBP10, FLNA, FN1, FNTB, FOXA2, FOXC2, FZD6, FZD7, GAS6, GATA1, GATA2, GATA4, GJA1, GNA13, GNAS, GP1BA, GP1BB, GP5, GP6, GP9, GPR4, GPX1, GRHL3, HBEGF, HGFAC, HIF1A, HMGB1, HMGCR, HMOX1, HNF4A, HPS1, HPS4, HPS5, HPS6, HPSE, HRAS, HRG, IGF1, IL1A, INSL3, ITGA2B, ITGB1, ITGB3, JAML, KANK1, KDR, KLKB1, KNG1, KRT6A, LNPK, LOX, LYN, LYST, MACF1, MAP3K1, MERTK, MIA3, MMP12, MMRN1, MPIG6B, MRTFA, MSX2, MTOR, MUC16, MUSTN1, MYH10, MYH2, MYH9, MYLK, MYOF, MYOZ1, NACA, NBEAL2, NDNF, NF1, NFE2L2, NLRP6, NOG, NOTCH2, NR4A3, P2RX1, P2RY1, P2RY12, PAK1, PAPSS2, PARD3, PDCD10, PDGFA, PDGFB, PDGFRA, PDPN, PEAR1, PECAM1, PF4, PHLDB2, PIK3CB, PIP5K1C, PLA2G4A, PLAU, PLEC, PLEK, PLET1, PLG, PLPP3, POU2F3, PPARA, PPARD, PPIA, PPL, PRCP, PRDX2, PRKCA, PRKCD, PRKCE, PRKCQ, PRKG1, PROC, PROCR, PROS1, PROZ, PRSS56, PTEN, PTGER3, PTGER4, PTK2, PTK7, PTPN6, PTPRJ, RAB27A, RAB3A, RAP2B, REG3A, REG3G, RREB1, S100A9, SCNN1B, SCNN1G, SCRIB, SDC1, SDC4, SELP, SERPINA10, SERPINB2, SERPINC1, SERPIND1, SERPINE1, SERPINE2, SERPINF2, SERPING1, SH2B3, SHH, SLC11A1, SLC12A2, SLC4A1, SLC7A11, SMAD3, SMAD4, SMOC2, SNAI2, SRF, SRSF6, ST3GAL4, STARD13, STXBP1, STXBP3, SYK, SYT11, SYT7, SYTL4, TBXA2R, TFPI, TFPI2, TGFB1, TGFB2, THBD, THBS1, TIMP1, TLR4, TMEFF2, TNF, TNFRSF12A, TOR1A, TPM1, TPSAB1, TREML1, TRIM72, TSPAN32, TSPAN8, TXK, TYRO3, UBASH3A, UBASH3B, VANGL2, VEGFA, VEGFB, VIL1, VKORC1, VPS33B, VWF, WFDC1, WNT3A, WNT4, WNT5A, WNT7A, XBP1, YAP1

Column: 41598_2021_96750_MOESM1_ESM.xlsx-ST2-Unnamed_0
Caption: proteins related to the “wound healing” term from the Gene Ontology (GO) database (GO:0042060) (http://www.geneontology.org)**1**  Supplementary Information
Genes (869): A1CF, ABCB1, ABI1, ABL1, ABL2, ACKR3, ACSL3, ACSL6, ACVR1, ACVR2A, ADGRB1, AFDN, AFF1, AFF3, AFF4, AJUBA, AKAP9, AKT1, AKT2, AKT3, ALB, ALDH2, ALK, AMER1, ANK1, APC, APOBEC3B, AR, ARAF, ARHGAP26, ARHGAP35, ARHGAP5, ARHGEF10, ARHGEF10L, ARHGEF12, ARID1A, ARID1B, ARID2, ARNT, ASPSCR1, ASXL1, ASXL2, ATF1, ATF7IP, ATG7, ATIC, ATM, ATP1A1, ATP2B3, ATR, ATRX, AXIN1, AXIN2, B2M, BAP1, BARD1, BAX, BAZ1A, BCL10, BCL11A, BCL11B, BCL2, BCL2L12, BCL3, BCL6, BCL7A, BCL9, BCL9L, BCLAF1, BCOR, BCORL1, BCR, BIRC3, BIRC6, BLM, BMP5, BMPR1A, BMPR2, BRAF, BRCA1, BRCA2, BRD3, BRD4, BRD7, BRIP1, BTG1, BTK, BUB1B, CACNA1D, CALR, CAMTA1, CANT1, CARD11, CARS1, CASP3, CASP8, CASP9, CASZ1, CBFA2T3, CBFB, CBL, CBLB, CBLC, CCDC6, CCNB1IP1, CCNC, CCND1, CCND2, CCND3, CCNE1, CCR4, CCR7, CD209, CD274, CD28, CD58, CD74, CD79A, CD79B, CDC73, CDH1, CDH10, CDH11, CDH17, CDK12, CDK4, CDK6, CDKN1A, CDKN1B, CDKN2A, CDKN2C, CDX2, CEBPA, CEP43, CEP89, CHCHD7, CHD2, CHD4, CHEK2, CHIC2, CHST11, CIC, CIITA, CLIP1, CLP1, CLTC, CLTCL1, CMTR2, CNBD1, CNBP, CNOT3, CNOT9, CNTNAP2, CNTRL, COL1A1, COL2A1, COL3A1, COX6C, CPEB3, CR1, CREB1, CREB3L1, CREB3L2, CREBBP, CRLF2, CRNKL1, CRTC1, CRTC3, CSF1R, CSF3R, CSMD3, CTCF, CTNNA2, CTNNB1, CTNND1, CTNND2, CUL3, CUX1, CXCR4, CYLD, CYP2C8, CYSLTR2, DAXX, DAZAP1, DCAF12L2, DCC, DCSTAMP, DCTN1, DDB2, DDIT3, DDR2, DDX10, DDX3X, DDX5, DDX6, DEK, DGCR8, DHX9, DICER1, DIS3, DNAJB1, DNM2, DNMT3A, DOT1L, DROSHA, DTX1, DUSP16, EBF1, ECT2L, EED, EFTUD2, EGFR, EGR2, EHD2, EIF1AX, EIF3E, EIF4A2, ELF3, ELF4, ELK4, ELL, ELN, EML4, ENPEP, EP300, EPAS1, EPHA2, EPHA3, EPHA7, EPS15, ERBB2, ERBB3, ERBB4, ERC1, ERCC2, ERCC3, ERCC4, ERCC5, ERG, ESR1, ESRRA, ETNK1, ETV1, ETV4, ETV5, ETV6, EWSR1, EXT1, EXT2, EZH2, EZR, FAM131B, FAM135B, FAM174B, FAM186A, FAM47C, FANCA, FANCC, FANCD2, FANCE, FANCF, FANCG, FAS, FAT1, FAT2, FAT3, FAT4, FBLN1, FBLN2, FBN2, FBXO11, FBXW7, FCGR2B, FCRL4, FEN1, FES, FEV, FGD5, FGFR1, FGFR2, FGFR3, FGFR4, FH, FHIT, FIP1L1, FKBP9, FLCN, FLI1, FLNA, FLT3, FLT4, FN1, FNBP1, FOXA1, FOXA2, FOXD4L1, FOXL2, FOXO1, FOXO3, FOXO4, FOXP1, FOXR1, FSTL3, FUBP1, FUS, GAS7, GATA1, GATA2, GATA3, GLI1, GMPS, GNA11, GNA13, GNAI2, GNAQ, GNAS, GOLGA5, GOPC, GPC3, GPC5, GPHN, GRIN2A, GRM3, GTF2I, H3-3A, H3-3B, H3C2, H4C9, HERC2, HERPUD1, HEY1, HGF, HIF1A, HIP1, HLA-A, HLA-B, HLF, HMGA1, HMGA2, HNF1A, HNRNPA2B1, HOOK3, HOXA11, HOXA13, HOXA9, HOXC11, HOXC13, HOXD11, HOXD13, HRAS, HSP90AA1, HSP90AB1, HSPG2, HTRA2, ID3, IDH1, IDH2, IFNAR1, IFNGR1, IGF2BP2, IGH, IGK, IGL, IKBKB, IKZF1, IKZF3, IL2, IL21R, IL6ST, IL7R, ING1, INO80, IRAK1, IRF1, IRF4, IRS4, ISX, ITGAV, ITK, JAK1, JAK2, JAK3, JAZF1, JUN, KAT6A, KAT6B, KAT7, KCNJ5, KDM3B, KDM5A, KDM5C, KDM6A, KDR, KDSR, KEAP1, KEL, KIAA1549, KIF5B, KIFC1, KIT, KLF4, KLF5, KLF6, KLHL36, KLHL6, KLK2, KMT2A, KMT2B, KMT2C, KMT2D, KNL1, KNSTRN, KRAS, KTN1, LARP4B, LASP1, LATS1, LATS2, LCK, LCP1, LDB1, LEF1, LEPROTL1, LHFPL6, LIFR, LMNA, LMO1, LMO2, LOX, LPAR4, LPP, LRIG3, LRP1B, LSM14A, LTB, LY75-CD302, LYL1, LZTR1, MACC1, MAF, MAFB, MALT1, MAML2, MAP2, MAP2K1, MAP2K2, MAP2K4, MAP2K7, MAP3K1, MAP3K13, MAPK1, MARK2, MAX, MB21D2, MCM3AP, MDM2, MDM4, MECOM, MED12, MEF2B, MEN1, MET, MGA, MGMT, MITF, MLF1, MLH1, MLLT1, MLLT10, MLLT11, MLLT3, MLLT6, MN1, MNX1, MPL, MRTFA, MSH2, MSH6, MSI2, MSN, MTCP1, MTOR, MUC1, MUC16, MUC4, MUTYH, MYB, MYC, MYCL, MYCN, MYD88, MYH11, MYH9, MYO5A, MYOD1, N4BP2, NAB2, NACA, NBEA, NBN, NCKIPSD, NCOA1, NCOA2, NCOA4, NCOR1, NCOR2, NDRG1, NEFH, NF1, NF2, NFATC2, NFE2L2, NFIB, NFKB2, NFKBIA, NFKBIE, NIN, NIPBL, NKTR, NKX2-1, NONO, NOTCH1, NOTCH2, NPEPPS, NPM1, NPRL2, NR4A3, NRAS, NRG1, NRK, NRP1, NSD1, NSD2, NSD3, NT5C2, NT5C3A, NTHL1, NTRK1, NTRK3, NUMA1, NUP214, NUP98, NUTM1, NUTM2B, NUTM2D, NXF1, OLIG2, OMD, P2RY8, PABPC1, PAFAH1B2, PAK2, PALB2, PARP4, PATZ1, PAX3, PAX5, PAX7, PAX8, PBRM1, PBX1, PCBP1, PCDH17, PCM1, PCMTD1, PDCD1LG2, PDE4DIP, PDGFB, PDGFRA, PDGFRB, PDPR, PEG3, PER1, PHF6, PHOX2B, PICALM, PIERCE2, PIK3CA, PIK3CB, PIK3R1, PIM1, PLAG1, PLCB4, PLCG1, PML, PMS1, PMS2, POLD1, POLE, POLG, POLQ, POT1, POU2AF1, POU2F2, POU5F1, PPARG, PPFIBP1, PPM1D, PPP2R1A, PPP3CA, PPP6C, PPT2, PRCC, PRDM1, PRDM16, PRDM2, PREX2, PRF1, PRKACA, PRKAR1A, PRKCB, PRKCD, PRKD2, PRPF40B, PRR14, PRRX1, PSIP1, PTCH1, PTEN, PTK6, PTMA, PTPN11, PTPN13, PTPN14, PTPN6, PTPRB, PTPRC, PTPRD, PTPRK, PTPRT, PWWP2A, QKI, RABEP1, RAC1, RAD17, RAD21, RAD51B, RAF1, RALGDS, RANBP2, RAP1GDS1, RARA, RASA1, RASA2, RB1, RBFOX1, RBFOX2, RBM10, RBM15, RBM38, RBM39, RECQL4, REL, RELA, RET, RFWD3, RGL3, RGPD3, RGS7, RHOA, RHOH, RHPN2, RIPK1, RMI2, RNF213, RNF43, RNF6, ROBO2, ROS1, RPL10, RPL22, RPL5, RPN1, RPS3A, RPS6KA3, RRAGC, RRAS2, RSPH10B2, RSPO2, RSPO3, RUNX1, RUNX1T1, RXRA, S100A7, SALL4, SATB1, SBDS, SDC4, SDHA, SDHAF2, SDHB, SDHC, SDHD, SEPTIN5, SEPTIN6, SEPTIN9, SET, SETBP1, SETD1B, SETD2, SETDB1, SF3B1, SFMBT2, SFPQ, SFRP4, SGK1, SH2B3, SH3GL1, SHTN1, SIN3A, SIRPA, SIX1, SIX2, SKI, SLC34A2, SLC45A3, SMAD2, SMAD3, SMAD4, SMARCA1, SMARCA4, SMARCB1, SMARCD1, SMARCE1, SMC1A, SMO, SND1, SNX29, SOCS1, SOHLH2, SOS1, SOX17, SOX2, SOX21, SOX9, SP140, SPECC1, SPEN, SPOP, SRC, SRGAP3, SRSF2, SRSF3, SS18, SS18L1, SSX1, SSX2, SSX4, STAG1, STAG2, STAT3, STAT5B, STAT6, STIL, STK11, STRN, SUFU, SUSD2, SUZ12, SYK, TAF15, TAL1, TAL2, TBL1XR1, TBX3, TCEA1, TCF12, TCF3, TCF4, TCF7L2, TCIRG1, TCL1A, TENT5C, TERT, TET1, TET2, TFAP4, TFE3, TFEB, TFG, TFPT, TFRC, TGFBR2, TGIF1, THRAP3, TLL1, TLX1, TLX3, TMEM127, TMPRSS2, TNC, TNFAIP3, TNFRSF14, TNFRSF17, TOP1, TOP2A, TP53, TP63, TPM3, TPM4, TPR, TRA, TRAF3, TRAF7, TRB, TRD, TRIM24, TRIM27, TRIM33, TRIM49C, TRIP11, TRRAP, TSC1, TSC2, TSHR, U2AF1, U2AF2, UBE2A, UBE2D2, UBR5, UGT2B17, USP44, USP6, USP8, USP9X, VAV1, VHL, VTI1A, WAS, WDCP, WDR45, WIF1, WNK2, WNK4, WRN, WT1, WWTR1, XPA, XPC, XPO1, YWHAE, ZBTB16, ZBTB20, ZBTB7B, ZCCHC8, ZCRB1, ZEB1, ZFHX3, ZFP36L1, ZFX, ZMYM2, ZMYM3, ZNF148, ZNF165, ZNF208, ZNF331, ZNF384, ZNF429, ZNF479, ZNF521, ZNF626, ZNF680, ZNF721, ZNF780A, ZNF814, ZNF93, ZNRF3, ZRSR2, ZXDB

Column: 41598_2021_96750_MOESM1_ESM.xlsx-ST16-Unnamed_5
Caption: proteins related to the “wound healing” term from the Gene Ontology (GO) database (GO:0042060) (http://www.geneontology.org)**1**  Supplementary Information
Genes (233): ACTA2, ACTG1, ACVRL1, ADAMTS13, ADAMTS18, ADRA2A, ADRA2C, ADRB1, ADRB2, AGER, AJUBA, ANO6, ANXA1, ANXA2, ANXA6, AP3B1, APOE, APOH, ARFGEF1, ARHGAP35, AXL, B4GALT1, BLK, BLOC1S3, BLOC1S4, BLOC1S6, C1GALT1C1, C3, C9, CASK, CAV1, CAV3, CCL2, CCR2, CD34, CD36, CD40LG, CD44, CD9, CDKN1A, CEACAM1, CELSR1, CFH, CLASP1, CLASP2, CLDN1, CLDN19, CLDN3, CLDN4, CLEC10A, CNN2, COL1A1, COL3A1, COL5A1, COMP, CPB2, CRK, CX3CL1, CXCR4, DRD5, DTNBP1, DYSF, EGFR, ENG, EPHB2, ERBB2, EVL, EXT1, F10, F11, F11R, F12, F13A1, F13B, F2, F2R, F2RL1, F2RL2, F2RL3, F3, F5, F7, F8, F9, FCER1G, FERMT3, FGA, FGB, FGF1, FGF10, FGF2, FGF7, FGFR1OP2, FGG, FLNA, FN1, FZD6, FZD7, GAS6, GATA1, GATA2, GATA4, GNA13, GNAS, GP1BA, GP1BB, GP5, GP6, GP9, GPR4, HBEGF, HIF1A, HMGB1, HMOX1, HNF4A, HPS1, HPS4, HPS5, HPS6, HPSE, HRAS, HRG, IGF1, IL1A, INSL3, ITGA2B, ITGB1, ITGB3, KDR, KLKB1, KNG1, LYN, MAP3K1, MERTK, MIA3, MMP12, MMRN1, MTOR, MUC16, MYH10, MYH2, MYH9, MYLK, MYOF, NBEAL2, NF1, NFE2L2, NOG, NOTCH2, P2RX1, P2RY1, P2RY12, PAK1, PARD3, PDCD10, PDGFA, PDGFB, PDGFRA, PDPN, PECAM1, PF4, PIK3CB, PIP5K1C, PLA2G4A, PLAU, PLG, PPARA, PPARD, PRCP, PRKCA, PRKCD, PRKCE, PRKCQ, PRKG1, PROC, PROCR, PROS1, PROZ, PTEN, PTGER3, PTGER4, PTK2, PTPN6, PTPRJ, RAB27A, RAB3A, RAP2B, S100A9, SCRIB, SDC1, SDC4, SELP, SERPINA10, SERPINB2, SERPINC1, SERPIND1, SERPINE1, SERPINE2, SERPINF2, SERPING1, SHH, SLC11A1, SMAD3, SMAD4, SRF, ST3GAL4, STXBP3, SYK, SYT11, SYTL4, TBXA2R, TFPI, TGFB1, TGFB2, THBD, THBS1, TIMP1, TLR4, TNF, TNFRSF12A, TPM1, TRIM72, TXK, TYRO3, VANGL2, VEGFA, VEGFB, VWF, WNT3A, WNT4, WNT5A, WNT7A, YAP1

Column: 41598_2021_96750_MOESM1_ESM.xlsx-ST17-Unnamed_0
Caption: proteins related to the “wound healing” term from the Gene Ontology (GO) database (GO:0042060) (http://www.geneontology.org)**1**  Supplementary Information
Genes (122): ACTG1, ADAMTS13, ADIPOR2, ADRA2A, ADRA2C, ADRB2, ANO6, ANXA1, ARHGAP35, ARHGEF19, CAV1, CCL2, CCN4, CD36, CD40LG, CDKN1A, CFLAR, COL3A1, CRK, DRD5, DUSP10, EGFR, EPHB2, ERBB2, F11, F12, F2, F2R, F2RL1, F2RL2, F2RL3, FGF1, FGF10, FGF2, FGG, FLNA, FN1, FNTB, FOXA2, FZD6, FZD7, GATA1, GATA2, GNA13, GNAS, GP1BA, GP1BB, GP5, GP9, HBEGF, HIF1A, HMGB1, HMOX1, HPS1, HPS4, HRAS, IGF1, IL1A, ITGA2B, ITGB3, KDR, KLKB1, KNG1, LYN, MAP3K1, MRTFA, MSX2, MTOR, NBEAL2, NF1, NFE2L2, NOG, NOTCH2, NR4A3, P2RY1, P2RY12, PAK1, PDGFA, PDGFB, PDGFRA, PIK3CB, PLA2G4A, PLAU, PRKCA, PRKCD, PRKCE, PRKCQ, PRKG1, PTEN, PTGER3, PTGER4, PTK2, PTK7, PTPN6, PTPRJ, S100A9, SDC4, SELP, SH2B3, SHH, SMAD3, SMAD4, SRF, STARD13, SYK, TBXA2R, TGFB1, TGFB2, THBS1, TIMP1, TLR4, TNF, TPSAB1, UBASH3B, VEGFA, VEGFB, VWF, WNT3A, WNT4, WNT5A, WNT7A, YAP1

Column: 41598_2021_96750_MOESM1_ESM.xlsx-ST18-Unnamed_2
Caption: proteins related to the “wound healing” term from the Gene Ontology (GO) database (GO:0042060) (http://www.geneontology.org)**1**  Supplementary Information
Genes (302): ABAT, ABCC8, ACTA2, ACTG1, ACVRL1, ADAMTS13, ADAMTS18, ADIPOR2, ADRA2A, ADRA2C, ADRB1, ADRB2, AGER, AJAP1, AJUBA, ALOX12, ALOX15, ANO6, ANXA1, ANXA2, ANXA5, ANXA6, AP3B1, APOE, APOH, ARFGEF1, ARHGAP35, ARHGEF19, AXL, B4GALT1, BLK, BLOC1S3, BLOC1S4, BLOC1S6, C1GALT1C1, C1QTNF1, C3, C9, CADM4, CASK, CAV1, CAV3, CCL2, CCN4, CCR2, CD109, CD151, CD34, CD36, CD40LG, CD44, CD9, CDKN1A, CEACAM1, CELSR1, CFH, CFLAR, CLASP1, CLASP2, CLDN1, CLDN19, CLDN3, CLDN4, CLEC10A, CNN2, COL1A1, COL3A1, COL5A1, COMP, CORO1B, CPB2, CRK, CX3CL1, CXADR, CXCR4, DCBLD2, DDR1, DMTN, DRD5, DSP, DST, DTNBP1, DUSP10, DYSF, EGFR, ENG, EPHB2, EPPK1, ERBB2, EVL, EVPL, EXT1, F10, F11, F11R, F12, F13A1, F13B, F2, F2R, F2RL1, F2RL2, F2RL3, F3, F5, F7, F8, F9, FCER1G, FERMT1, FERMT3, FGA, FGB, FGF1, FGF10, FGF2, FGF7, FGFR1OP2, FGG, FKBP10, FLNA, FN1, FNTB, FOXA2, FOXC2, FZD6, FZD7, GAS6, GATA1, GATA2, GATA4, GNA13, GNAS, GP1BA, GP1BB, GP5, GP6, GP9, GPR4, GPX1, HBEGF, HIF1A, HMGB1, HMGCR, HMOX1, HNF4A, HPS1, HPS4, HPS5, HPS6, HPSE, HRAS, HRG, IGF1, IL1A, INSL3, ITGA2B, ITGB1, ITGB3, JAML, KANK1, KDR, KLKB1, KNG1, LNPK, LYN, LYST, MACF1, MAP3K1, MERTK, MIA3, MMP12, MMRN1, MRTFA, MSX2, MTOR, MUC16, MYH10, MYH2, MYH9, MYLK, MYOF, MYOZ1, NACA, NBEAL2, NF1, NFE2L2, NOG, NOTCH2, NR4A3, P2RX1, P2RY1, P2RY12, PAK1, PAPSS2, PARD3, PDCD10, PDGFA, PDGFB, PDGFRA, PDPN, PEAR1, PECAM1, PF4, PHLDB2, PIK3CB, PIP5K1C, PLA2G4A, PLAU, PLEC, PLEK, PLG, PPARA, PPARD, PPL, PRCP, PRDX2, PRKCA, PRKCD, PRKCE, PRKCQ, PRKG1, PROC, PROCR, PROS1, PROZ, PRSS56, PTEN, PTGER3, PTGER4, PTK2, PTK7, PTPN6, PTPRJ, RAB27A, RAB3A, RAP2B, REG3A, REG3G, RREB1, S100A9, SCNN1G, SCRIB, SDC1, SDC4, SELP, SERPINA10, SERPINB2, SERPINC1, SERPIND1, SERPINE1, SERPINE2, SERPINF2, SERPING1, SH2B3, SHH, SLC11A1, SLC7A11, SMAD3, SMAD4, SMOC2, SNAI2, SRF, SRSF6, ST3GAL4, STARD13, STXBP1, STXBP3, SYK, SYT11, SYTL4, TBXA2R, TFPI, TGFB1, TGFB2, THBD, THBS1, TIMP1, TLR4, TNF, TNFRSF12A, TOR1A, TPM1, TPSAB1, TRIM72, TXK, TYRO3, UBASH3A, UBASH3B, VANGL2, VEGFA, VEGFB, VKORC1, VPS33B, VWF, WFDC1, WNT3A, WNT4, WNT5A, WNT7A, XBP1, YAP1

Column: 41598_2021_96750_MOESM1_ESM.xlsx-ST20-Unnamed_0
Caption: proteins related to the “wound healing” term from the Gene Ontology (GO) database (GO:0042060) (http://www.geneontology.org)**1**  Supplementary Information
Genes (21): ACTG1, ANXA1, CDKN1A, CRK, ERBB2, F2, FLNA, FZD6, GNA13, GNAS, GP5, HMGB1, KNG1, MTOR, NF1, NFE2L2, NOTCH2, P2RY12, SDC4, VEGFA, YAP1

Column: 41598_2021_96750_MOESM1_ESM.xlsx-ST20-Unnamed_19
Caption: proteins related to the “wound healing” term from the Gene Ontology (GO) database (GO:0042060) (http://www.geneontology.org)**1**  Supplementary Information
Genes (1161): A1CF, ABAT, ABCB1, ABCC8, ABI1, ABL1, ABL2, ACKR3, ACSL3, ACSL6, ACTA2, ACTG1, ACVR1, ACVR2A, ACVRL1, ADAMTS13, ADAMTS18, ADGRB1, ADIPOR2, ADRA2A, ADRA2C, ADRB1, ADRB2, ADTRP, AFDN, AFF1, AFF3, AFF4, AGER, AHNAK2, AJAP1, AJUBA, AKAP9, AKT1, AKT2, AKT3, ALB, ALDH2, ALK, ALOX12, ALOX15, ALOX5, AMER1, ANK1, ANO6, ANXA1, ANXA2, ANXA5, ANXA6, ANXA8, AP3B1, APC, APOBEC3B, APOE, APOH, AQP1, AR, ARAF, ARFGEF1, ARHGAP24, ARHGAP26, ARHGAP35, ARHGAP5, ARHGEF10, ARHGEF10L, ARHGEF12, ARHGEF19, ARID1A, ARID1B, ARID2, ARNT, ASPSCR1, ASXL1, ASXL2, ATF1, ATF7IP, ATG7, ATIC, ATM, ATP1A1, ATP2B3, ATR, ATRX, AXIN1, AXIN2, AXL, B2M, B4GALT1, BAP1, BARD1, BAX, BAZ1A, BCL10, BCL11A, BCL11B, BCL2, BCL2L12, BCL3, BCL6, BCL7A, BCL9, BCL9L, BCLAF1, BCOR, BCORL1, BCR, BIRC3, BIRC6, BLK, BLM, BLOC1S3, BLOC1S4, BLOC1S6, BMP5, BMPR1A, BMPR2, BNC1, BRAF, BRCA1, BRCA2, BRD3, BRD4, BRD7, BRIP1, BTG1, BTK, BUB1B, C1GALT1C1, C1QTNF1, C3, C9, CACNA1D, CADM4, CALR, CAMTA1, CANT1, CARD11, CARMIL2, CARS1, CASK, CASP3, CASP8, CASP9, CASZ1, CAV1, CAV3, CBFA2T3, CBFB, CBL, CBLB, CBLC, CCDC6, CCL2, CCM2L, CCN1, CCN4, CCNB1IP1, CCNC, CCND1, CCND2, CCND3, CCNE1, CCR2, CCR4, CCR7, CD109, CD151, CD209, CD274, CD28, CD34, CD36, CD40LG, CD44, CD58, CD74, CD79A, CD79B, CD9, CDC73, CDH1, CDH10, CDH11, CDH17, CDK12, CDK4, CDK6, CDKN1A, CDKN1B, CDKN2A, CDKN2C, CDX2, CEACAM1, CEBPA, CELA2A, CELSR1, CEP43, CEP89, CFH, CFLAR, CHCHD7, CHD2, CHD4, CHEK2, CHIC2, CHST11, CIC, CIITA, CLASP1, CLASP2, CLDN1, CLDN19, CLDN3, CLDN4, CLEC10A, CLIP1, CLP1, CLTC, CLTCL1, CMTR2, CNBD1, CNBP, CNN2, CNOT3, CNOT9, CNTNAP2, CNTRL, COL1A1, COL2A1, COL3A1, COL5A1, COMP, CORO1B, COX6C, CPB2, CPEB3, CR1, CREB1, CREB3L1, CREB3L2, CREBBP, CRK, CRLF2, CRNKL1, CRP, CRTC1, CRTC3, CSF1R, CSF3R, CSMD3, CTCF, CTNNA2, CTNNB1, CTNND1, CTNND2, CUL3, CUX1, CX3CL1, CXADR, CXCR4, CYLD, CYP2C8, CYSLTR2, DAXX, DAZAP1, DCAF12L2, DCBLD2, DCC, DCSTAMP, DCTN1, DDB2, DDIT3, DDR1, DDR2, DDX10, DDX3X, DDX5, DDX6, DEK, DGCR8, DHX9, DICER1, DIS3, DMTN, DNAJB1, DNM2, DNMT3A, DOT1L, DRD5, DROSHA, DSP, DST, DTNBP1, DTX1, DUOX1, DUOX2, DUSP10, DUSP16, DYSF, EBF1, ECT2L, EED, EFTUD2, EGFR, EGR2, EHD2, EIF1AX, EIF3E, EIF4A2, ELF3, ELF4, ELK3, ELK4, ELL, ELN, EML4, ENG, ENPEP, ENPP4, ENTPD1, ENTPD2, EP300, EPAS1, EPB41L4B, EPHA2, EPHA3, EPHA7, EPHB2, EPPK1, EPS15, ERBB2, ERBB3, ERBB4, ERC1, ERCC2, ERCC3, ERCC4, ERCC5, ERG, ESR1, ESRRA, ETNK1, ETV1, ETV4, ETV5, ETV6, EVL, EVPL, EWSR1, EXT1, EXT2, EZH2, EZR, F10, F11, F11R, F12, F13A1, F13B, F2, F2R, F2RL1, F2RL2, F2RL3, F3, F5, F7, F8, F9, FAM131B, FAM135B, FAM174B, FAM186A, FAM47C, FANCA, FANCC, FANCD2, FANCE, FANCF, FANCG, FAS, FAT1, FAT2, FAT3, FAT4, FBLN1, FBLN2, FBN2, FBXO11, FBXW7, FCER1G, FCGR2B, FCRL4, FEN1, FER1L5, FERMT1, FERMT2, FERMT3, FES, FEV, FGA, FGB, FGD5, FGF1, FGF10, FGF2, FGF7, FGFR1, FGFR1OP2, FGFR2, FGFR3, FGFR4, FGG, FH, FHIT, FIP1L1, FKBP10, FKBP9, FLCN, FLI1, FLNA, FLT3, FLT4, FN1, FNBP1, FNTB, FOXA1, FOXA2, FOXC2, FOXD4L1, FOXL2, FOXO1, FOXO3, FOXO4, FOXP1, FOXR1, FSTL3, FUBP1, FUS, FZD6, FZD7, GAS6, GAS7, GATA1, GATA2, GATA3, GATA4, GJA1, GLI1, GMPS, GNA11, GNA13, GNAI2, GNAQ, GNAS, GOLGA5, GOPC, GP1BA, GP1BB, GP5, GP6, GP9, GPC3, GPC5, GPHN, GPR4, GPX1, GRHL3, GRIN2A, GRM3, GTF2I, H3-3A, H3-3B, H3C2, H4C9, HBEGF, HERC2, HERPUD1, HEY1, HGF, HGFAC, HIF1A, HIP1, HLA-A, HLA-B, HLF, HMGA1, HMGA2, HMGB1, HMGCR, HMOX1, HNF1A, HNF4A, HNRNPA2B1, HOOK3, HOXA11, HOXA13, HOXA9, HOXC11, HOXC13, HOXD11, HOXD13, HPS1, HPS4, HPS5, HPS6, HPSE, HRAS, HRG, HSP90AA1, HSP90AB1, HSPG2, HTRA2, ID3, IDH1, IDH2, IFNAR1, IFNGR1, IGF1, IGF2BP2, IGH, IGK, IGL, IKBKB, IKZF1, IKZF3, IL1A, IL2, IL21R, IL6ST, IL7R, ING1, INO80, INSL3, IRAK1, IRF1, IRF4, IRS4, ISX, ITGA2B, ITGAV, ITGB1, ITGB3, ITK, JAK1, JAK2, JAK3, JAML, JAZF1, JUN, KANK1, KAT6A, KAT6B, KAT7, KCNJ5, KDM3B, KDM5A, KDM5C, KDM6A, KDR, KDSR, KEAP1, KEL, KIAA1549, KIF5B, KIFC1, KIT, KLF4, KLF5, KLF6, KLHL36, KLHL6, KLK2, KLKB1, KMT2A, KMT2B, KMT2C, KMT2D, KNG1, KNL1, KNSTRN, KRAS, KRT6A, KTN1, LARP4B, LASP1, LATS1, LATS2, LCK, LCP1, LDB1, LEF1, LEPROTL1, LHFPL6, LIFR, LMNA, LMO1, LMO2, LNPK, LOX, LPAR4, LPP, LRIG3, LRP1B, LSM14A, LTB, LY75-CD302, LYL1, LYN, LYST, LZTR1, MACC1, MACF1, MAF, MAFB, MALT1, MAML2, MAP2, MAP2K1, MAP2K2, MAP2K4, MAP2K7, MAP3K1, MAP3K13, MAPK1, MARK2, MAX, MB21D2, MCM3AP, MDM2, MDM4, MECOM, MED12, MEF2B, MEN1, MERTK, MET, MGA, MGMT, MIA3, MITF, MLF1, MLH1, MLLT1, MLLT10, MLLT11, MLLT3, MLLT6, MMP12, MMRN1, MN1, MNX1, MPIG6B, MPL, MRTFA, MSH2, MSH6, MSI2, MSN, MSX2, MTCP1, MTOR, MUC1, MUC16, MUC4, MUSTN1, MUTYH, MYB, MYC, MYCL, MYCN, MYD88, MYH10, MYH11, MYH2, MYH9, MYLK, MYO5A, MYOD1, MYOF, MYOZ1, N4BP2, NAB2, NACA, NBEA, NBEAL2, NBN, NCKIPSD, NCOA1, NCOA2, NCOA4, NCOR1, NCOR2, NDNF, NDRG1, NEFH, NF1, NF2, NFATC2, NFE2L2, NFIB, NFKB2, NFKBIA, NFKBIE, NIN, NIPBL, NKTR, NKX2-1, NLRP6, NOG, NONO, NOTCH1, NOTCH2, NPEPPS, NPM1, NPRL2, NR4A3, NRAS, NRG1, NRK, NRP1, NSD1, NSD2, NSD3, NT5C2, NT5C3A, NTHL1, NTRK1, NTRK3, NUMA1, NUP214, NUP98, NUTM1, NUTM2B, NUTM2D, NXF1, OLIG2, OMD, P2RX1, P2RY1, P2RY12, P2RY8, PABPC1, PAFAH1B2, PAK1, PAK2, PALB2, PAPSS2, PARD3, PARP4, PATZ1, PAX3, PAX5, PAX7, PAX8, PBRM1, PBX1, PCBP1, PCDH17, PCM1, PCMTD1, PDCD10, PDCD1LG2, PDE4DIP, PDGFA, PDGFB, PDGFRA, PDGFRB, PDPN, PDPR, PEAR1, PECAM1, PEG3, PER1, PF4, PHF6, PHLDB2, PHOX2B, PICALM, PIERCE2, PIK3CA, PIK3CB, PIK3R1, PIM1, PIP5K1C, PLA2G4A, PLAG1, PLAU, PLCB4, PLCG1, PLEC, PLEK, PLET1, PLG, PLPP3, PML, PMS1, PMS2, POLD1, POLE, POLG, POLQ, POT1, POU2AF1, POU2F2, POU2F3, POU5F1, PPARA, PPARD, PPARG, PPFIBP1, PPIA, PPL, PPM1D, PPP2R1A, PPP3CA, PPP6C, PPT2, PRCC, PRCP, PRDM1, PRDM16, PRDM2, PRDX2, PREX2, PRF1, PRKACA, PRKAR1A, PRKCA, PRKCB, PRKCD, PRKCE, PRKCQ, PRKD2, PRKG1, PROC, PROCR, PROS1, PROZ, PRPF40B, PRR14, PRRX1, PRSS56, PSIP1, PTCH1, PTEN, PTGER3, PTGER4, PTK2, PTK6, PTK7, PTMA, PTPN11, PTPN13, PTPN14, PTPN6, PTPRB, PTPRC, PTPRD, PTPRJ, PTPRK, PTPRT, PWWP2A, QKI, RAB27A, RAB3A, RABEP1, RAC1, RAD17, RAD21, RAD51B, RAF1, RALGDS, RANBP2, RAP1GDS1, RAP2B, RARA, RASA1, RASA2, RB1, RBFOX1, RBFOX2, RBM10, RBM15, RBM38, RBM39, RECQL4, REG3A, REG3G, REL, RELA, RET, RFWD3, RGL3, RGPD3, RGS7, RHOA, RHOH, RHPN2, RIPK1, RMI2, RNF213, RNF43, RNF6, ROBO2, ROS1, RPL10, RPL22, RPL5, RPN1, RPS3A, RPS6KA3, RRAGC, RRAS2, RREB1, RSPH10B2, RSPO2, RSPO3, RUNX1, RUNX1T1, RXRA, S100A7, S100A9, SALL4, SATB1, SBDS, SCNN1B, SCNN1G, SCRIB, SDC1, SDC4, SDHA, SDHAF2, SDHB, SDHC, SDHD, SELP, SEPTIN5, SEPTIN6, SEPTIN9, SERPINA10, SERPINB2, SERPINC1, SERPIND1, SERPINE1, SERPINE2, SERPINF2, SERPING1, SET, SETBP1, SETD1B, SETD2, SETDB1, SF3B1, SFMBT2, SFPQ, SFRP4, SGK1, SH2B3, SH3GL1, SHH, SHTN1, SIN3A, SIRPA, SIX1, SIX2, SKI, SLC11A1, SLC12A2, SLC34A2, SLC45A3, SLC4A1, SLC7A11, SMAD2, SMAD3, SMAD4, SMARCA1, SMARCA4, SMARCB1, SMARCD1, SMARCE1, SMC1A, SMO, SMOC2, SNAI2, SND1, SNX29, SOCS1, SOHLH2, SOS1, SOX17, SOX2, SOX21, SOX9, SP140, SPECC1, SPEN, SPOP, SRC, SRF, SRGAP3, SRSF2, SRSF3, SRSF6, SS18, SS18L1, SSX1, SSX2, SSX4, ST3GAL4, STAG1, STAG2, STARD13, STAT3, STAT5B, STAT6, STIL, STK11, STRN, STXBP1, STXBP3, SUFU, SUSD2, SUZ12, SYK, SYT11, SYT7, SYTL4, TAF15, TAL1, TAL2, TBL1XR1, TBX3, TBXA2R, TCEA1, TCF12, TCF3, TCF4, TCF7L2, TCIRG1, TCL1A, TENT5C, TERT, TET1, TET2, TFAP4, TFE3, TFEB, TFG, TFPI, TFPI2, TFPT, TFRC, TGFB1, TGFB2, TGFBR2, TGIF1, THBD, THBS1, THRAP3, TIMP1, TLL1, TLR4, TLX1, TLX3, TMEFF2, TMEM127, TMPRSS2, TNC, TNF, TNFAIP3, TNFRSF12A, TNFRSF14, TNFRSF17, TOP1, TOP2A, TOR1A, TP53, TP63, TPM1, TPM3, TPM4, TPR, TPSAB1, TRA, TRAF3, TRAF7, TRB, TRD, TREML1, TRIM24, TRIM27, TRIM33, TRIM49C, TRIM72, TRIP11, TRRAP, TSC1, TSC2, TSHR, TSPAN32, TSPAN8, TXK, TYRO3, U2AF1, U2AF2, UBASH3A, UBASH3B, UBE2A, UBE2D2, UBR5, UGT2B17, USP44, USP6, USP8, USP9X, VANGL2, VAV1, VEGFA, VEGFB, VHL, VIL1, VKORC1, VPS33B, VTI1A, VWF, WAS, WDCP, WDR45, WFDC1, WIF1, WNK2, WNK4, WNT3A, WNT4, WNT5A, WNT7A, WRN, WT1, WWTR1, XBP1, XPA, YAP1, ZBTB20, ZBTB7B, ZCCHC8, ZCRB1, ZEB1, ZFP36L1, ZMYM3, ZNF148, ZNF165, ZNF208, ZNF331, ZNF384, ZNF479, ZNF521, ZNF626, ZNF680, ZRSR2, ZXDB

Column: 41598_2021_96750_MOESM1_ESM.xlsx-ST21-Unnamed_0
Caption: proteins related to the “wound healing” term from the Gene Ontology (GO) database (GO:0042060) (http://www.geneontology.org)**1**  Supplementary Information
Genes (14): ANXA1, CDKN1A, ERBB2, FLNA, GNA13, GNAS, HMGB1, KNG1, MTOR, NF1, NFE2L2, NOTCH2, VEGFA, YAP1

Column: 41598_2021_96750_MOESM1_ESM.xlsx-ST21-Unnamed_1
Caption: proteins related to the “wound healing” term from the Gene Ontology (GO) database (GO:0042060) (http://www.geneontology.org)**1**  Supplementary Information
Genes (14): ANXA1, CDKN1A, ERBB2, F2, FLNA, FZD6, GNA13, HMGB1, MTOR, NF1, NOTCH2, SDC4, VEGFA, YAP1

Column: 41598_2021_96750_MOESM1_ESM.xlsx-ST21-Unnamed_2
Caption: proteins related to the “wound healing” term from the Gene Ontology (GO) database (GO:0042060) (http://www.geneontology.org)**1**  Supplementary Information
Genes (11): ANXA1, CDKN1A, CRK, ERBB2, F2, GNAS, MTOR, NF1, NOTCH2, VEGFA, YAP1

Column: 41598_2021_96750_MOESM1_ESM.xlsx-ST21-Unnamed_3
Caption: proteins related to the “wound healing” term from the Gene Ontology (GO) database (GO:0042060) (http://www.geneontology.org)**1**  Supplementary Information
Genes (15): ACTG1, ANXA1, CDKN1A, CRK, ERBB2, F2, GNAS, HMGB1, MTOR, NFE2L2, NOTCH2, P2RY12, SDC4, VEGFA, YAP1

Column: 41598_2021_96750_MOESM1_ESM.xlsx-ST21-Unnamed_4
Caption: proteins related to the “wound healing” term from the Gene Ontology (GO) database (GO:0042060) (http://www.geneontology.org)**1**  Supplementary Information
Genes (7): ANXA1, F2, GNAS, HMGB1, KNG1, NFE2L2, NOTCH2

Column: 41598_2021_96750_MOESM1_ESM.xlsx-ST21-Unnamed_5
Caption: proteins related to the “wound healing” term from the Gene Ontology (GO) database (GO:0042060) (http://www.geneontology.org)**1**  Supplementary Information
Genes (14): ACTG1, ANXA1, ERBB2, F2, FLNA, GNA13, HMGB1, MTOR, NF1, NFE2L2, NOTCH2, P2RY12, SDC4, VEGFA

Column: 41598_2021_96750_MOESM1_ESM.xlsx-ST21-Unnamed_6
Caption: proteins related to the “wound healing” term from the Gene Ontology (GO) database (GO:0042060) (http://www.geneontology.org)**1**  Supplementary Information
Genes (10): ACTG1, ANXA1, ERBB2, FLNA, HMGB1, MTOR, NF1, NFE2L2, NOTCH2, VEGFA

Column: 41598_2021_96750_MOESM1_ESM.xlsx-ST21-Unnamed_8
Caption: proteins related to the “wound healing” term from the Gene Ontology (GO) database (GO:0042060) (http://www.geneontology.org)**1**  Supplementary Information
Genes (21): ACTG1, ANXA1, BCR, CDKN1A, CRK, ERBB2, F2, FLNA, FZD6, GNA13, GNAS, HMGB1, KNG1, MTOR, NF1, NFE2L2, NOTCH2, P2RY12, SDC4, VEGFA, YAP1
